Paper: PMC6689100
Source: Rummagene, which extracts columns of genes from supplementary tables. Genes are given as human symbols even where the study used another organism, and not in the table's order.

Column: 41467_2019_11582_MOESM10_ESM.xlsx-Supplementary_Data_8b-Unnamed_13
Caption: CLL risk loci shape the regulatory genome. Both our study (Fig. 1a) and published data2,16,1**8**  Supplementary Data 8
Genes (452): ETV1, TAF1, MEF2D, MAFB, FOXO1, HIC1, BACH1, SREBF2, SMAD2, REL, PROP1, KLF7, HERPUD1, EGR2, ESRRG, ZNF410, PAX8, HES1, TBX15, FOXM1, REST, TFAP2D, MESP1, DUXA, ZNF219, BHLHE41, FOXD3, ISX, IRF3, ISL2, GTF2I, FOXJ3, FOS, FOXI1, POU2F1, HES7, MEF2B, IRF8, MEIS2, FOXJ2, RHOXF1, OLIG1, NEUROD1, FOXO4, RREB1, TBX4, EHF, FOXJ1, HLTF, CEBPE, MYEF2, NKX2-4, TBX20, HOXC10, TRIM63, TBR1, NKX2-6, ZBTB3, SOX9, NR3C1, HSF1, TP63, FOXD1, TFE3, TBX1, BHLHE22, NFKB2, ATF4, KLF4, GTF3A, TOPORS, CHD2, HOXA10, NFIB, TAL1, SMC3, HIF1A, OLIG2, GFY, FOXF2, POU3F2, ZNF740, FOXO6, NR0B1, EGR1, PKNOX2, IRF2, HOXD13, TP73, TCF7L2, MGA, LMO2, IRF4, HSF4, SOX10, MAFA, TBXT, BCLAF1, NKX2-8, ZBTB49, FOXO3, BCL6B, ETV4, SOAT1, FOXP3, ATF6, NR2E3, SOX2, HOXC6, PAX1, SRY, NR5A2, ETV5, ZBTB33, FOXH1, RUNX2, CDX1, FOXA1, MSX2, SPDEF, MAZ, ZNF350, NKX2-2, HOXD10, E2F1, PDX1, MEIS1, POU4F2, LHX9, CDC5L, TFAP2B, HMX3, ETV7, MEF2C, FOXL1, PGR, ESR1, HOXC12, JUN, NKX3-2, FOXG1, PAX3, ZNF35, ZBTB7A, STAT5B, ZSCAN26, NFE2L2, BHLHA15, SIN3A, ZFX, TFAP2C, MAF, ZNF143, HNF1B, BPTF, HOXA2, ZIC4, SETDB1, DMRTA1, CBFB, SPIC, NR2C2, HOXC11, ZNF148, SMAD1, ELF1, TFAP2A, HDAC2, BARX1, ZIC1, KLF12, ETS1, PLAGL1, RFX2, SOX18, SPI1, VENTX, EGR3, VDR, KLF13, POU4F3, GABPA, CREB1, CEBPZ, GATA4, ONECUT2, ELK1, HEY2, SIX1, ELF3, FOXC2, SPIB, GLIS3, ELF2, ZNF628, CTCF, NANOG, POU3F4, GLIS1, HOXB9, JUND, E2F2, BARHL2, NR2E1, E2F7, E2F4, NOBOX, ERG, EP300, CCNT2, RUNX1, MEOX2, NFE2, POLR3A, BATF3, PLAG1, FOXQ1, NFKB1, HOXA13, RFX3, ETV6, NR2F6, PBX3, ZEB1, PATZ1, HIVEP1, LEF1, ZSCAN4, ZKSCAN3, BCL3, ESRRA, ZBTB4, PRDM9, RBPJ, ZNF281, GBX2, POU1F1, GCM1, GATA2, TEAD4, MTF1, MAFK, CEBPG, TBP, ZIC2, THRA, NR6A1, DMRTC2, LHX6, NR1I3, NKX2-3, DUX4, RARA, EPAS1, ALX1, ELK4, ZNF589, GLI3, TFCP2, YY1, TP53, EGR4, GLI2, FEV, ETS2, PAX5, KLF14, TGIF1, ONECUT3, TBX21, MEF2A, EOMES, BCL6, PTEN, MSX1, IRF1, TBX3, POU2F3, TWIST1, LHX8, MYB, FOXP2, OLIG3, POU2F2, ZNF232, ARNT2, GATA6, NFATC1, HSF2, FOXC1, SP3, TCF7, MAX, GUCY2D, HINFP, NR4A2, GFI1B, CDX2, HOXA5, KLF8, KLF16, E2F6, FOXK1, SOX17, TCF12, GATA1, STAT1, RFX1, NHLH1, ESR2, IRF9, BCL11A, ZNF263, TCF3, ZBTB7B, ARID5B, TGIF2, INSM1, SOX8, RXRG, SP4, ARNT, ID4, TBX19, TEAD1, HNF1A, NFATC2, DBP, FOXF1, CEBPB, STAT3, NKX2-5, RUNX3, NR2F2, RELA, MAFF, ELK3, FIGLA, RXRA, SOX4, TCF7L1, SCRT2, IKZF1, SRF, ZBTB18, NFIA, ELF5, HMGA2, POU4F1, STAT5A, HNF4A, ZNF75A, MYOD1, ZIC3, DMRT1, E2F3, HMX1, MEIS3, SCRT1, AR, HOXC13, HOXA1, PAX6, CBX5, IRX5, NRF1, RARB, HOXB4, NKX2-1, PTF1A, NRL, HNF4G, CUX2, FLI1, KLF15, NR2F1, GLI1, TBX2, ATOH1, IRX3, CTCFL, IRX2, IRF7, GLIS2, MBD2, WT1, PPARA, TEAD3, MYC, NKX3-1, SOX11, MLXIPL, MITF, TCF4, HOXA11, HIVEP2, IRF6, NEUROG2, HMX2, ONECUT1, SIX4, SMAD3, NFIC, ZNF384, TRIM28, KLF1, ATF5, HBP1, HOXD9, HOXA9, SP1, MZF1, HOXB13, DMC1, POU5F1, BATF, EN1, FOXP1, SREBF1, SP2, PRDM4, STAT2, POU3F3, SIX5, HMGA1, RAD21, BRCA1, PRDM1, RFX4, AIRE, PBX1, HMGN3, BHLHE23, RARG, RFX5, NFATC3, FOXB1, FOXA2, SPZ1, ELF4, GRHL1, ZBTB7C, MYOG, NR4A1, NFAT5, LHX2, STAT4, THRB, HOXB6, HAND1, HES5, HESX1

Column: 41467_2019_11582_MOESM12_ESM.xlsx-Supplementary_Data_10-Unnamed_10
Caption: from CLL cells as well as from naive and total B cells12,21 (Supplementary Data **10**)  Supplementary Data 10
Genes (12): TLE3, MYNN, PRKD2, DMRTA1, IPCEF1, SP140, IRF8, LPP, OAS1, UBR5, VPS4B, BMF

Column: 41467_2019_11582_MOESM9_ESM.xlsx-RNA_expression-Unnamed_4
Caption: underpinning the CLL risk loci, we performed a quantitative trait locus (QTL) analysis using 48**7**  Supplementary Data 7
Genes (33): TLE3, MTERF4, C11orf21, FAS, PPIL3, TSPAN32, CCSAP, FKRP, CFLAR, OAS3, SP140, OAS1, IRF8, ING5, VPS4B, PRKD2, CASP8, LEF1, GRAMD1B, TBXA2R, BMF, TAF11, MYNN, TYMP, UBR5, SNRPC, ACTA2, DMRTA1, ILRUN, BCL2L11, IPCEF1, LPP, CIMAP1B
